Paper: PMC2997159
Source: Rummagene, which extracts columns of genes from supplementary tables. Genes are given as human symbols even where the study used another organism, and not in the table's order.

Column: v1.xml-Table_1-Gene_name
Genes (28): AJUBA, AXIN2, CDC14A, MCPH1, HSP90AA1, CDC27, TUBG2, KATNB1, PAK1, CHUK, CEP250, NUMA1, PIK3CA, PIK3CB, NEK7, CDC25C, MCM3, SKP2, MAPRE1, TACC3, YPEL2, GPSM2, TPX2, WRN, NIN, YPEL1, TUBGCP4, LZTS2

Column: v1.xml-Table_2-Gene
Genes (17): NEK7, HSP90AA1, DNM2, NUF2, MCM3, YWHAG, TUBG1, CDC27, YPEL1, CDC14A, PIK3CB, TUBD1, GSK3B, LZTS2, NIN, KIF2A, SKP2

Column: v1.xml-Table_3-Gene
Genes (5): AXIN2, CDC25C, TACC3, GPSM2, NIN
